Paper: PMC4867457
Gene lists read by software from the paper's tables and supplementary files (Rummagene). Names were converted to human gene symbols, whatever the organism studied; row order is not kept.

Column: ejhg2015218a.nxml--Gene
Caption: novo variants (14 novel missenses, 2 novel deletions and 4 synonymous), as shown in **Table 1**  List of de novo variants in our studyFREM2SEZ6NLRP12GALNT4ITGA6GTF2IRD1HSPG2STAC2GPR153ARL16MESTPDZRN3RYR2aTTBK1B3GNT6RELAPTGISPISDPLXNA3PPP1R13B
Genes (19): ARL16, B3GNT6, FREM2, GALNT4, GPR153, GTF2IRD1, HSPG2, ITGA6, MEST, NLRP12, PDZRN3, PISD, PLXNA3, PPP1R13B, PTGIS, RELA, SEZ6, STAC2, TTBK1
